Paper: PMC11759671
Gene lists read by software from the paper's tables and supplementary files (Rummagene). Names were converted to human gene symbols, whatever the organism studied; row order is not kept.

Column: 41598_2025_Article_87844.nxml-Table_2-Family_ID; 41598_2025_Article_87844.nxml-Table_4-Family_ID
Genes (10): F11, F3, F7, F10, F9, ATP5PF, F12, F2, F8, F5

Column: 41598_2025_Article_87844.nxml-Table_2-Gene
Genes (9): USH2A, CYP4V2, PROM1, ABCA4, BBS9, PRPH2, CRB1, CNGA1, RP1

Column: 41598_2025_Article_87844.nxml-Table_2-Disease
Genes (5): CYP4V2, ABCA4, BLOC1S3, BBS2, USH2A
